Paper: PMC11307490
Source: Rummagene, which extracts columns of genes from supplementary tables. Genes are given as human symbols even where the study used another organism, and not in the table's order.

Column: cs4c03080_si_001.pdf-0-S3
Genes (9): PSEN1 RPS13 RPS15 RPS16 RPS17 RPS18 RPS19 RPS20 RPS21
